Paper: PMC10240199
Gene lists read by software from the paper's tables and supplementary files (Rummagene). Names were converted to human gene symbols, whatever the organism studied; row order is not kept.

Column: EMBR-24-e56241-s002.pdf-10-Unnamed_0
Caption: Expanded View Figures PDF  Click here for additional data file
Genes (5): G3BP1 UBAP2L G3BP2 PLK1 GAPDH
